Paper: PMC8198060
Source: Rummagene, which extracts columns of genes from supplementary tables. Genes are given as human symbols even where the study used another organism, and not in the table's order.

Column: cancers-13-02659.nxml--Anaphase_Telophase
Caption: The expression of a number of genes coding for proteasome subunits (**Table 6**)  Increased expression of genes for proteasome subunits in HGSOCPSMD2PSME4PSMD1PSMD14PSMC2PSMA7PSMB2PSMD12PSMB9PSMB3PSMB4PSMA3PSMA2PSMD8PSMC4PSMD4
Genes (13): ANLN, CDC20, HMMR, SGO1, NDC80, BARD1, AURKA, NUSAP1, DLGAP5, PLK1, TPX2, AURKB, PRC1

Column: cancers-13-02659.nxml--G1_Phase
Genes (13): CDC25A, ID2, CDC6, FOXM1, ORC1, CDCA3, SKP2, TK1, CCNB1, CLSPN, RRM2, UBE2C, FBXO5
